Paper: PMC9378778
Source: Rummagene, which extracts columns of genes from supplementary tables. Genes are given as human symbols even where the study used another organism, and not in the table's order.

Column: fmicb-13-901848.nxml--Upregulated_cytokines
Caption: from the cohort data and compared across each infected group based on their presence (**Table 3**)  Comparison of upregulated cytokine-storm-related genes in all groups of patientsTNFTNFRSF13BTNFRSF17TNFRSF4TNFRSF21CXCL10CXCL11CXCR3CXCL2CCL3L1CCL3CCL20CCL4CCL4L2IL32IL2RBIL7IL17RCIFNLR1
Genes (19): CCL20 CCL3 CCL3L1 CCL4 CCL4L2 CXCL10 CXCL11 CXCL2 CXCR3 IFNLR1 IL17RC IL2RB IL32 IL7 TNF TNFRSF13B TNFRSF17 TNFRSF21 TNFRSF4
